Paper: PMC2151879
Source: Rummagene, which extracts columns of genes from supplementary tables. Genes are given as human symbols even where the study used another organism, and not in the table's order.

Column: cc5695.nxml--Unnamed_0
Caption: MMP-9, and neutrophil elastase for both serum and BAL fluid are reported in Table **3**  Phase II protocol: cytokine and neutrophil proteasesHigh Vt low PEEP groupIL-1IL-6IL-8IL-10TNF-αMMP-2MMP-9NELow Vt high PEEP group
Genes (6): ELANE, IL10, IL1B, IL6, MMP2, MMP9
